Paper: PMC7093534
Gene lists read by software from the paper's tables and supplementary files (Rummagene). Names were converted to human gene symbols, whatever the organism studied; row order is not kept.

Column: 41598_2020_62375_MOESM5_ESM.xlsx-Node_summary-Label
Caption: genes. A first order interaction network using the STRING interactome resulted in 1089 nodes, 16**4**  Dataset 4
Genes (1083): ABL1, ABR, ACTB, ACTL6A, ADCY1, ADCY2, ADCY3, ADCY4, ADCY5, ADCY6, ADCY7, ADCY8, ADCY9, ADK, ADRM1, AFF4, AGO1, AGO3, AGO4, AIMP1, AIMP2, AIP, AJUBA, AKAP13, AKT1, ALDH1L1, ALDH1L2, ALYREF, AMPD1, AMPD2, AMPD3, AMT, ANAPC1, ANAPC10, ANAPC11, ANAPC15, ANAPC16, ANAPC2, ANAPC4, ANAPC5, ANAPC7, ANKRD42, APOB, APRT, AR, ARAP1, ARAP2, ARAP3, ARF6, ARHGAP10, ARHGAP11A, ARHGAP11B, ARHGAP15, ARHGAP22, ARHGAP24, ARHGAP25, ARHGAP26, ARHGAP29, ARHGAP31, ARHGAP35, ARHGAP36, ARHGAP45, ARHGAP5, ARHGAP6, ARHGAP9, ARHGDIA, ARHGDIB, ARHGDIG, ARHGEF11, ARHGEF12, ARHGEF16, ARHGEF3, ARHGEF4, ARID1B, ARID4B, ASB4, ASH2L, ATIC, ATP1A1, ATP1B1, ATP1B2, ATP1B3, ATXN7L3, AUP1, AURKA, AURKB, AURKC, AXIN1, BABAM2, BAK1, BAZ1A, BBS10, BCL2, BCL3, BCL9, BIN1, BIRC5, BMI1, BMP2, BMS1, BRCA1, BRCC3, BRD4, BRD7, BRIX1, BUB1, BUB1B, BUB3, CAB39, CAD, CALR, CAPN2, CAPNS1, CAST, CAVIN3, CBX4, CBX6, CBX7, CCNB1, CCNB2, CCNC, CCND1, CCNT1, CCT2, CCT3, CCT4, CCT5, CCT7, CDC16, CDC20, CDC23, CDC26, CDC27, CDC42, CDC6, CDC73, CDCA7L, CDCA8, CDH2, CDK1, CDK19, CDK2, CDK4, CDK5, CDK5R1, CDK6, CDK8, CDK9, CDR2, CEBPA, CEBPZ, CENPA, CENPC, CENPE, CFLAR, CHD3, CHD4, CHD9, CHMP1A, CHMP2A, CHMP4A, CHMP4B, CHMP4C, CHMP6, CHN1, CHN2, CHRAC1, CHUK, CIP2A, COMMD1, COPS5, COPS6, CPS1, CPSF2, CPSF3, CPSF4, CREBBP, CSE1L, CSNK2A1, CSNK2A2, CSTF3, CTBP1, CTDP1, CTNNB1, CTNND1, CTPS1, CTPS2, CTR9, CTTNBP2, CTTNBP2NL, CUL1, CUL2, CUL3, CXCL13, CXXC1, DARS1, DCPS, DCUN1D1, DDX10, DDX17, DDX18, DDX20, DDX24, DDX27, DDX31, DDX47, DDX49, DDX5, DDX54, DDX55, DDX56, DECR1, DES, DHX9, DIS3, DKC1, DNM1L, DNMT1, DNMT3A, DNMT3B, DNMT3L, DOCK1, DOCK2, DPH2, DPH3, DPY30, DR1, DUSP1, DYRK1A, E4F1, EBNA1BP2, ECD, ECPAS, ECT2, EEF1A1, EEF1E1, EEF2, EEF2K, EFL1, EFTUD2, EGR2, EIF1AX, EIF4A1, EIF4A2, EIF4A3, EIF6, ELAVL1, ELOB, ELOC, ELP1, ELP2, ELP3, ELP4, ELP5, ENC1, ENY2, EP300, EP400, EPRS1, ERBB2, ERCC6, ERO1A, ERO1B, ESCO1, ESPL1, ESR1, ESR2, ESRRA, ESRRB, ESRRG, EVI5, EZH2, FAF2, FAU, FBL, FBXL2, FBXO3, FBXW7, FGFR1OP2, FHIT, FIP1L1, FIS1, FN1, FOSL1, FOXO3, FTSJ3, FUBP1, FXYD1, FXYD2, FXYD7, FYN, FZR1, GADD45GIP1, GATA2, GDI2, GFM1, GFM2, GIPC1, GMPR, GMPR2, GNAI1, GNAI3, GNAT3, GNL1, GNL2, GNL3, GNL3L, GREM1, GSK3B, GTPBP4, GUCY1A1, GUCY1A2, GUCY1B1, GUCY2C, GUCY2D, GUCY2F, H3-4, HASPIN, HBP1, HCFC1, HDAC1, HDAC2, HDAC3, HDAC4, HECW1, HELZ2, HES1, HIF1A, HIPK2, HJURP, HMG20B, HNRNPA1, HNRNPA2B1, HNRNPA3, HNRNPD, HNRNPF, HNRNPK, HNRNPM, HNRNPU, HSP90AA1, HSP90AB1, HSP90B1, HSPA5, HSPA8, HSPA9, HSPD1, HSPE1, HTR5A, HTT, HUWE1, IARS1, IGF2BP1, ILF3, IMP3, IMP4, IMPDH2, INCENP, INSM1, IPO11, IPO13, IPO5, IPO7, IQGAP1, IQGAP2, IQGAP3, ITGB1, ITPA, ITSN1, IWS1, JAK2, JUN, KALRN, KARS1, KAT2A, KAT2B, KAT5, KCTD3, KDM1A, KDR, KEAP1, KIF11, KIF18A, KIF20A, KIF23, KIF2A, KIF2B, KIF2C, KIF4A, KIT, KLF4, KLHDC10, KLHL13, KLHL9, KPNA2, KPNB1, KRT9, KTI12, LARS1, LEO1, LGALS1, LRRC40, LSG1, MAD1L1, MAD2L1, MAFA, MAGOH, MAK16, MAP3K1, MAPK1, MAPK10, MAPK14, MAPK3, MAPK7, MAPK8, MAPRE1, MAPRE2, MAPRE3, MARS2, MAX, MCF2, MCL1, MCM3AP, MDN1, MED1, MED10, MED11, MED12, MED12L, MED13, MED13L, MED14, MED15, MED16, MED17, MED18, MED19, MED20, MED21, MED23, MED24, MED25, MED26, MED27, MED28, MED29, MED30, MED31, MED4, MED6, MED7, MED8, MED9, MEN1, METTL1, MFN2, MKKS, MOB4, MOV10, MRI1, MRPL1, MRPL11, MRPL12, MRPL13, MRPL15, MRPL16, MRPL17, MRPL2, MRPL22, MRPL23, MRPL24, MRPL27, MRPL3, MRPL36, MRPL4, MRPL49, MRPS10, MRPS11, MRPS12, MRPS14, MRPS15, MRPS16, MRPS18A, MRPS18C, MRPS2, MRPS5, MRPS6, MRPS7, MRPS9, MRTO4, MSN, MTA2, MTHFD1, MTHFD1L, MTHFD2, MTHFD2L, MTREX, MXD4, MYB, MYBBP1A, MYC, MYCBP, MYO1A, MYO1C, MYO3A, MYO6, MYO9A, MYO9B, NCAPD2, NCAPH, NCOR1, NCOR2, NDC80, NDRG1, NEDD8, NET1, NEUROD1, NFE2L2, NFKB1, NFKBIA, NFYA, NFYB, NFYC, NGEF, NIFK, NIP7, NLE1, NMD3, NME1, NME1-NME2, NME2, NME3, NME4, NME5, NME6, NME7, NMI, NOC2L, NOC3L, NOP2, NOP56, NOP58, NOTCH1, NPM1, NPR1, NPR2, NPSR1, NR0B1, NR0B2, NR1H2, NR2C1, NR2C2, NR2E1, NR2F1, NR2F6, NR4A1, NSA2, NSL1, NSUN2, NSUN6, NUCLEOLIN, NUF2, NUP153, NUP50, NUP62, NUP85, NUTF2, NVL, NXF1, OPHN1, OS9, OTX2, PA2G4, PAAF1, PABPN1, PAF1, PAK1, PAK1IP1, PAK2, PAK3, PAK4, PAK5, PAK6, PARD6A, PARD6B, PARD6G, PARP1, PAX5, PC, PCBP2, PDCD10, PDCD11, PDCD6IP, PDE2A, PDIA4, PDX1, PES1, PFDN5, PGR, PHF2, PHF21A, PIAS2, PIK3CA, PIK3CB, PIK3CD, PIK3CG, PIKFYVE, PIM1, PIN1, PINK1, PKMYT1, PLAA, PLCB2, PLCD1, PLEC, PLEKHG5, PLK1, PLXNB1, PML, POLD1, POLE, POLE2, POLE3, POLE4, POLR1A, POLR1B, POLR1C, POLR1D, POLR1E, POLR1F, POLR2B, POLR2C, POLR2E, POLR2F, POLR2K, POLR2L, POLR3A, POLR3E, PPARA, PPARD, PPARG, PPARGC1A, PPIB, PPP1CA, PPP1CB, PPP1CC, PPP1R12A, PPP1R7, PPP2CA, PPP2CB, PPP2R1A, PPP2R1B, PPP2R5A, PPP3CA, PPP3CB, PPP4C, PPP6R1, PPT2, PRAME, PRDM1, PRDX1, PRKDC, PRKN, PRPF19, PRPF6, PRPF8, PSMA1, PSMA2, PSMA3, PSMA4, PSMA5, PSMA6, PSMA7, PSMA8, PSMB1, PSMB10, PSMB11, PSMB2, PSMB4, PSMB5, PSMB6, PSMB7, PSMC1, PSMC2, PSMC3, PSMC4, PSMC5, PSMC6, PSMD1, PSMD10, PSMD11, PSMD12, PSMD13, PSMD14, PSMD2, PSMD3, PSMD4, PSMD5, PSMD6, PSMD7, PSMD8, PSMD9, PSME1, PSME2, PSME3, PSME4, PSPH, PTPA, PUM3, PYGO1, PYM1, QKI, RAC1, RAC2, RAC3, RACGAP1, RACK1, RAD21, RAD54L2, RALBP1, RALGDS, RAN, RANBP1, RANBP2, RANBP3, RANGAP1, RANGRF, RAP1B, RARA, RARB, RARG, RARS1, RARS2, RASA1, RASSF1, RB1, RBBP4, RBBP5, RBBP6, RBBP7, RBL1, RBM28, RBM34, RBPJ, RBX1, RCC1, RCC2, RCOR2, RCOR3, RELA, REV3L, RGPD1, RGPD2, RGPD3, RGPD4, RGPD5, RGPD6, RGPD8, RHOA, RHOB, RHOBTB1, RHOBTB2, RHOC, RHOD, RHOF, RHOG, RHOH, RHOJ, RHOQ, RHOT1, RHOT2, RHOU, RHOV, RIOX2, RNF103-CHMP3, RNF168, RNF2, RNF7, RNPS1, RORA, RORB, RORC, RPA1, RPA3, RPF1, RPF2, RPL10, RPL10A, RPL10L, RPL11, RPL12, RPL13, RPL13A, RPL14, RPL15, RPL17, RPL18, RPL18A, RPL19, RPL21, RPL22, RPL22L1, RPL23, RPL23A, RPL24, RPL26, RPL26L1, RPL27, RPL27A, RPL29, RPL3, RPL30, RPL31, RPL32, RPL34, RPL35, RPL35A, RPL36, RPL36A, RPL36A-HNRNPH2, RPL36AL, RPL37, RPL37A, RPL38, RPL39, RPL39L, RPL3L, RPL4, RPL5, RPL6, RPL7, RPL7A, RPL7L1, RPL8, RPL9, RPLP0, RPLP1, RPLP2, RPS10, RPS11, RPS12, RPS13, RPS14, RPS15, RPS15A, RPS16, RPS17, RPS18, RPS19, RPS2, RPS20, RPS21, RPS23, RPS24, RPS25, RPS26, RPS27, RPS27A, RPS27L, RPS28, RPS29, RPS3, RPS3A, RPS4X, RPS4Y1, RPS5, RPS6, RPS6KA1, RPS6KA3, RPS6KB1, RPS7, RPS8, RPS9, RPSA, RRN3, RRP1, RRP12, RRP1B, RRS1, RSL1D1, RSL24D1, RSRC1, RTF1, RTKN, RUNX1T1, RUVBL1, RUVBL2, RXRG, SAP130, SARDH, SARS2, SDAD1, SEC61A1, SEC61A2, SEC61B, SEC61G, SEL1L, SENP3, SERBP1, SETD1A, SETD1B, SF3A1, SF3A2, SF3B3, SF3B6, SGF29, SGO1, SH3PXD2A, SH3PXD2B, SHMT1, SHMT2, SIKE1, SIN3A, SIN3B, SIRT1, SKIC3, SKIC8, SKP1, SKP2, SLC2A1, SLC9A1, SLMAP, SMAD2, SMAD3, SMAD7, SMARCA1, SMARCA2, SMARCA5, SMARCB1, SMARCD3, SMURF1, SNAI1, SNAI2, SNF8, SNIP1, SNRNP70, SNRPA1, SNRPB, SNU13, SNUPN, SNW1, SON, SORBS3, SOS1, SOS2, SP1, SPCS1, SPO11, SRC, SRGAP1, SRGAP3, SRP54, SRPK1, SRRM1, SRSF1, SRSF11, SRSF2, SRSF4, SRSF5, SRSF6, SRSF7, SRSF9, SSU72, ST20-MTHFS, STAT2, STK11, STK24, STK25, STK26, STN1, STRIP1, STRIP2, STRN, STRN3, STRN4, SUDS3, SUMO1, SUPT3H, SUPT5H, SUPT6H, SUV39H1, SYMPK, TACC1, TADA3, TAF10, TAF12, TAF1D, TAF4, TAX1BP3, TBL1X, TBP, TCEA2, TCF20, TCF7, TCF7L1, TCF7L2, TCP1, TEX10, TG, TGM2, THRA, THRB, TLE4, TLN1, TLN2, TNKS, TNKS2, TNPO1, TNPO3, TOP1, TP53, TP73, TPR, TPT1, TRAF3IP3, TRIM28, TRIM55, TRIO, TRMT10A, TRPC4AP, TRRAP, TSG101, TSR1, TUFM, U2AF1, U2AF2, UBA1, UBA52, UBB, UBC, UBE2D1, UBE2D2, UBE2E1, UBE2J1, UBE2S, UBQLN1, UBQLN4, UBTF, UBXN1, UBXN7, UCHL5, UFC1, USP14, USP22, USP28, USP34, UTP3, VAV1, VCP, VDR, VHL, VPS25, VPS28, VPS36, VPS4A, VPS4B, WDR12, WDR31, WDR33, WDR4, WDR5, WDR74, WDR82, XPO1, XPO5, XPO6, XPOT, XRCC5, XRN1, YARS1, YEATS2, YES1, YWHAH, YY1, ZBTB16, ZBTB17, ZC3H13, ZER1, ZFYVE19, ZMYM3, ZNF217, ZNF346, ZNF593, ZYG11B

Column: 41598_2020_62375_MOESM6_ESM.xlsx-GecKO_sgRNA-Targets
Caption: To confirm these chosen **5**  Dataset 5
Genes (52): ALG9, AMPD2, ANAPC10, ATF7, ATP5IF1, AURKB, CAPN2, CDX4, CHMP6, CNOT6, DCPS, DNAAF10, DNAL1, ELP3, FCGBP, FUBP3, GK, GPR52, HIPK4, HTR5A, IMPDH2, IWS1, KDM1A, LSM14A, MAGEB17, MED14, METTL1, MFN2, MLC1, MMP16, MOV10, MYC, NEUROD1, NTN1, POLE3, POLR1B, PRAF2, PROCR, PSMD1, RAC3, RBFOX3, SGSM2, SLC39A9, SRSF7, TBC1D2, TCF20, TGM2, TMPRSS6, UQCR10, USP54, WASHC5, WDR82

Column: 41598_2020_62375_MOESM6_ESM.xlsx-Designed_sgRNA_for_validation-Targets
Caption: To confirm these chosen **5**  Dataset 5
Genes (5): IWS1, POLE3, POLR1B, PSMD1, TGM2

Column: 41598_2020_62375_MOESM7_ESM.xlsx-Deubiquitinase_sgRNA-Target_Gene_Symbol
Caption: 98 deubiquitinases spanning seven subfamilies. Two sgRNAs targeting each gene were designed (Supplementary Data **6**)  Dataset 6
Genes (96): ATXN3, ATXN3L, BAP1, BRCC3, COPS5, COPS6, CYLD, EIF3F, EIF3H, JOSD1, JOSD2, MINDY1, MINDY2, MINDY3, MINDY4, MPND, MYSM1, OTUB1, OTUB2, OTUD1, OTUD3, OTUD4, OTUD5, OTUD6A, OTUD6B, OTUD7A, OTUD7B, OTULIN, OTULINL, PAN2, PRPF8, PSMD14, PSMD7, STAMBP, STAMBPL1, TNFAIP3, UCHL1, UCHL3, UCHL5, USP1, USP10, USP11, USP12, USP13, USP14, USP15, USP16, USP17L2, USP18, USP19, USP2, USP20, USP21, USP22, USP24, USP25, USP26, USP27X, USP28, USP29, USP3, USP30, USP31, USP32, USP33, USP34, USP35, USP36, USP37, USP38, USP39, USP4, USP40, USP42, USP43, USP44, USP45, USP46, USP47, USP48, USP49, USP5, USP50, USP51, USP53, USP54, USP6, USP7, USP8, USP9X, USP9Y, USPL1, VCPIP1, YOD1, ZRANB1, ZUP1
